Paper: PMC3553111 (part 2 of 2)
Gene lists read by software from the paper's tables and supplementary files (Rummagene). Names were converted to human gene symbols, whatever the organism studied; row order is not kept.

Column: pone.0054191.s001.xlsx-Table1-Unnamed_2
Genes (856): DIAPH2, RRP36, CDH2, NNMT, PPIA, TRIP12, RGS2, MAPKAP1, SRSF2, COA6, SCFD1, LARP7, BTF3, PGRMC1, CD58, RPS10, MIEN1, EXOSC8, SCYL1, R3HDM2, DCPH1, ODC1, TASP1, ELOB, GIGYF2, MTDH, ZNF331, NPEPPS, DDX59, NFE2L2, RNF7, ACTR10, MIGA1, ACKR3, PGAM1, C5orf46, ARHGEF3, CHCHD1, EEA1, SERINC1, PICALM, HNRNPK, MXRA5, UNK, UCHL3, TFDP1, THY1, MXRA7, YWHAH, ESYT2, PXK, PTAFR, ELF1, HSD17B10, TWF1, SYNGR1, CUL5, CHD1, HSPA8, PKM, ZNF627, BSG, SPARC, CAST, DFFA, CFL1, TINF2, PPA1, RPL3, ACTR2, METTL21A, HSPA13, IPO5, RTL8C, RPL11, NDUFA12, ATCAY, NEDD8, SAR1A, UMPS, SPP1, UGP2, ANGEL2, RHOC, CRYAB, TMED10, PSMD8, MAP7D3, FCER1G, CDC42EP1, EPS8, CRIPT, NUP58, ZMYM6, TPM4, SDHAF3, ZNF534, CDKN2B, ARL3, ALDH18A1, COL3A1, EIF3D, TMEM131, ABRAXAS1, TXN, MKKS, IGFBP3, ASNS, SART3, C18orf32, PSMD2, METTL2B, CBS, MAX, BMI1, TMCO1, ALG13, ZNF14, CALM2, GCOM1, ETFRF1, POLR2J, PNN, GALNT1, SHOX, MFAP4, RSU1, FRA10AC1, CRMP1, GNAS, SEMA5A, PLOD1, LGALS3, TMEM43, HNRNPH3, TPM3, CTSB, LDHA, EIF5, ALKBH3, RUBCNL, ITGAV, CLIC4, POLN, NDUFV2, SHISA4, NPIPB12, GNAI2, SMARCC1, PSMB5, HBS1L, CTSS, CMBL, ITM2B, ATOX1, PTDSS1, POLD4, CD59, SMIM19, DMD, SF3B5, NPL, LARP4B, MRPL58, GAPDH, DYNLT1, CFAP107, GARRE1, HERPUD2, AP2M1, BGN, GNPTAB, ARMC8, CNOT8, PON2, DSTN, SELENOW, MRPL42, THBS1, RPL7, DNAH2, ZNF326, SPTSSA, SH3YL1, BCKDHB, IPO9, GABARAPL1, SLC25A32, INIP, CHEK2, NMT2, PSMA1, ATP5PF, ERH, ZNF317, UBE2G2, SLC4A5, TMEM109, NECAP1, CAV1, PPIB, CPNE3, RPS12, GOSR1, MYH9, EXOC5, COL4A4, DPH3, KDELR1, NUPR1, CFAP36, EIF5B, ATP13A3, CAP1, ATP5PD, PSMD13, RASEF, BOLA3, NDUFB3, ANOS1, ZMAT3, BUD31, TTC39B, SERPINB6, HAMP, USP54, SUSD6, TPT1, IFNLR1, CEP20, GTF3C6, DDIT3, TPP1, ZNF621, TINAGL1, TMX1, HAX1, CXCR4, SH3BGRL3, RIF1, SNU13, BLZF1, SEM1, KCTD6, HP1BP3, GPX8, NRP1, TIMM8B, ZMYND8, PNKD, VMP1, COXFA4, ATP6V1D, ITGA11, DCUN1D5, INPP1, C6orf136, COL5A1, NOP10, MBTPS2, TF, MOB4, FTH1, PRPF18, COL1A1, HINT1, NHP2, CAPNS1, FKBP3, OSMR, GGA2, APLP2, RPL26, WDR83OS, SLC35F2, FOXK1, SUCLG1, S100A10, STAT3, PARP8, TUBA1A, DCTN1, EIF1, AK1, SERPING1, CCL2, SLC2A3, EWSR1, ZNF101, MT2A, DCN, CAPG, MIA3, SUMO1, TSC22D3, ITGB1, ABCA4, TMSB10, FGF14, TPM2, CD1D, IGFBP7, CXXC5, RPL10A, EFEMP1, NPC2, PXDN, CMSS1, SS18, RPL23, DENND6A, SAT1, PEBP1, NEMF, TSPAN3, UBE2D3, AKAP9, FN1, CDHR4, FYB1, TAF1C, RHOA, IDS, LRRFIP1, MTF2, COX16, USP47, NFKBIL1, SLC2A1, BEX3, NDUFS4, FEM1C, DCAF6, GLRX2, ATP5F1B, DBI, RPL13A, FSAF1, SERF2, ATP5F1E, RPL35, PLAT, NUB1, RNF41, SNRNP35, HM13, HNRNPAB, GAREM2, ICAM4, C8orf48, RPLP2, EEF1A1, PALM2AKAP2, ARHGEF40, KRT7, SEC61B, CALM1, RPL36AL, TGFBI, GNG5, ANKRA2, IFI44, CNN3, CSNK1A1, TOMM7, BOD1, UQCR11, C19orf53, YES1, FDPS, CREB5, H3-3A, ASCC1, UBB, IARS1, COX6C, KIN, GREB1, DNAJC21, LOXL2, RBM6, LGALS1, RPS5, PTX3, ENAH, CNTN3, MSC, RPS16, IGFBP2, CLEC7A, CD63, PRDX4, SARM1, CDK5RAP3, PWP1, DCTD, XCL1, ZBTB38, RABGGTA, ANXA5, RPS26, UFD1, CACUL1, RASGEF1A, TXNL1, RPS27, EIF3C, SLC39A9, VCAN, MMS19, RPS11, GORASP2, BEND2, SELENOH, ZNF136, RPL32, YBEY, CAPZB, GCC2, ESD, COMMD7, RPL15, RPS14, PSAP, RASSF8, MTPN, EMC7, SSB, PGRMC2, PSMA5, CRIM1, RPLP0, DHODH, UQCR10, ZFYVE21, FRMD4A, NDUFB11, CTSL, RAB27A, TMED2, ARL6IP1, CDC42BPA, NDUFA6, RPS23, RDX, ARL6IP5, ACTG1, PTMA, VPS29, GCLM, HERPUD1, CMPK1, CD9, INSL4, COMMD6, EFCAB7, RTN4, IL13RA1, SACS, WDR54, KANSL1, YARS2, PLS3, DCAF16, CADM3, LXN, FHOD1, NUDT6, REEP5, PSMA6, TPMT, CENPI, SDHD, CHCHD2, TIMP2, CD164, BCL2L13, CCDC88A, TESPA1, TMEM106B, OXTR, ACLY, TMEM123, CNR2, RPL34, DUSP1, ATMIN, LYRM7, PRKCSH, ACOT9, NDUFA1, TATDN2, RCN1, ANXA2, ARPC5, TPI1, NDUFA3, PPP3CA, RPSA, SKAP2, KRT19, HCCS, PTPN2, PAPPA, SON, SOX13, ZSCAN18, EMC4, DCTN2, TIMP1, MAPRE1, TGFB2, COX10, ATP2A2, TMEM181, TMEM87B, MCFD2, CLDND1, SEC62, SH3BP4, EIF4A2, SMIM14, RPS27A, PLSCR1, SLC38A2, MRPL14, ATG16L2, TSPYL1, RARRES2, RGS1, TOMM22, RPRD2, GRAMD4, LITAF, MAP4K3, IMPDH2, VSIG1, EIF4G2, COL5A2, NDUFB2, CCL22, SUMF2, TRAF3IP2, CRYZ, CALU, S100A6, NUCLEOLIN, UBE2L3, ARFIP2, PTS, CTHRC1, DTX3L, SELENOK, RGSL1, MANEAL, CLU, C5orf24, SYNJ2, NEXN, COL8A2, ENO1, NDUFC1, FAM8A1, SIGLEC10, IL2RA, CHMP7, MIS12, TM9SF2, POLH, FZD6, OS9, FLNB, OGFOD1, RAB5A, TFPI2, ACD, PLOD2, RNASE6, CHMP2B, BOLA2, COX7B, VPS4A, MGAT2, LRP1, C1QTNF6, CLOCK, PTBP3, YWHAB, NDUFB8, HUWE1, ZC3H15, RPS20, CHMP3, CHST3, RNF181, JCAD, CCDC90B, COQ5, PEX2, HTRA1, HSP90AA1, GP6, SULF1, ACP1, TOMM34, WARS1, DYNLL1, PHPT1, ATP5MC3, CST6, GMPR2, ATP5MC1, STX6, STRIP2, GOLGA4, PCNA, SEC31A, RNF149, COX7A2L, MTMR12, REX1BD, VDAC2, ALDOA, SRP9, LAMTOR5, CHCHD4, TIPIN, MRPS5, DDRGK1, GLUD1, RPS6, MYL6, COL8A1, LPGAT1, SERPINE1, VIM, RETREG3, TIMP3, FAU, MRPL24, AFDN, C1R, DAD1, RPL21, CCN1, ROCK1, CDC14B, RALB, TFG, LTBP1, FBLIM1, S100A11, HSP90B1, PLAUR, H2AZ1, ATXN2, KDELR2, CUL4B, GNS, DKK1, CCNY, MLXIP, UBE2I, LUM, DDR2, TSPAN5, MSRB3, WAC, GNE, SNRPD2, RANBP1, S100A13, EXOSC7, NPTN, ZNF207, ATP5MK, JUN, CAMLG, TUBB, ACOT11, HNRNPA1, ATP5F1A, RPS13, UBE3B, CORO1C, SELENOM, H6PD, LIPG, TRAPPC2, SKP1, VKORC1L1, ANXA11, RAB4B, AOPEP, H2BC12, INSIG1, ANAPC15, EAF1, MRPS33, ID3, MARCKSL1, PDE4DIP, CCND2, TAGLN, TWSG1, ZC3H12B, LMF1, CXXC1, OCIAD2, YWHAZ, RPS2, RPL10, ITPA, CCDC51, CDK2AP1, SOX4, UFM1, RTRAF, CTSH, UACA, BET1, DCAF10, DSP, KRR1, SLC30A9, MRPS18A, EIF2S1, YME1L1, SIX4, TMSB4X, RACK1, C11orf58, ARVCF, RUBCN, MED12, RPN2, FAM184B, B2M, CD81, RHOBTB3, CIRSR, ZNF281, RPL6, EXD1, RPLP1, AEBP1, HDLBP, ACTB, RPS3A, ASTN2, HNRNPM, ROMO1, ITGBL1, HLA-E, MYL12A, SEMA3B, ACVR2B, RPL18A, PALLD, RBBP5, F3, PAM, ZC3H13, IFNGR1, CTSK, RPS8, SCML1, ILK, ZC3HAV1L, CCN2, TLN1, MFAP2, ANXA7, CHRNB1, NUDT5, BTG3, IFITM3, GNG7, TREM1, OGA, ENTPD4, CD320, RANGAP1, RBM34, YTHDC1, H3-3B, ANXA1, DSE, BMPR2, GABARAPL2, ABLIM1, GOLM2, PABPC1, EDIL3, BUD23, CAMK1D, ELOC, CWF19L1, ERP29, LAMA4, SNRPG, IL6R, HAPLN1, PPP6R3, AGBL5, ARLN, CHCHD5, CRIP2, COL12A1, CNBP, ODF2L, RPL29, DPY30, ZBED3, TOMM20, NPM1, SENP7, PARK7, SRP14, CC2D1B, CKAP4, COX7C, PDCD5, KMT2E, BLOC1S5, MINDY1, CFH, RPL24, CORO2A, PER2, PHF6, ACTA2, FTL, SERPINB9, LAPTM4A, ARPC3, POGLUT3, COL1A2, FTSJ1, OAZ1, HSPA5, SPCS2, SEMA3C, PTK7, F2R, EIF1AX, POLDIP2, RPS25, COX4I1, RNF121, CDC26, PTP4A1, ATRAID, POSTN, NXN, PCNP

Column: pone.0054191.s003.xlsx-Supplimental_PVR-ERMs-Table_S3_Possible_physical_interactors_to_the_proteins_encoded_by_cDNAs_expressed_in_the_PVR-ERMs_library
Caption: genes/proteins which included 3358 proteins that had not been detected in the PVR-ERM library (**Table S3**)  Possible physical interactors to the proteins encoded by cDNAs expressed in the PVR-ERMs library. (XLSX)  Click here for additional data file
Genes (655): KRR1, ALDOA, DSE, MYC, PRMT5, ACTA2, SLC30A9, FCER1G, SEMA3B, ANXA2, UQCR11, VMP1, DFFA, RPL11, R3HDM2, TTC39B, ITGAM, EP300, MIS12, KCTD6, COX7B, SH3BGRL3, COX7C, CHCHD5, CD164, CTSK, RPL36AL, CMPK1, NDUFB2, HNF4A, ATP5MK, NBPF20, RPL6, MXRA5, IL13RA1, RCN1, EDIL3, PTMA, ITPA, SHOX, FOXK1, VCAN, FZD6, TMSB10, RPL15, PDE4DIP, SSB, IARS1, IFNLR1, RPL21, ZC3H15, UBE2L3, YME1L1, ARNT, ACP1, SMARCC1, EAF1, PTS, DBI, EIF5B, SUCLG1, SACS, ALKBH3, IL6R, ATOX1, TRAF3IP2, ACVR2B, BCL2L13, RPS23, DDX59, PLOD1, S100A11, ZC3H12B, NPTN, CRIPT, LYRM7, ZMAT3, LGALS1, ESD, DCUN1D5, SHISA4, BCKDHB, ATP5PF, NPL, POSTN, PON2, TM9SF2, CHD1, CLDND1, DPH3, COX7A2L, SYNGR1, SLC35F2, CXXC5, CHMP7, RBMS1, SDHD, BSG, YWHAB, NNMT, WDR54, PALM2AKAP2, KMT2E, HDLBP, CMBL, COXFA4, COQ5, CCNY, PAM, CHCHD2, HAPLN1, HUWE1, NUDT5, RANGAP1, POLR2J, SERF2, MBTPS2, FRMD4A, SULF1, CALM2, CLU, NDUFB8, CSNK1A1, WAC, USP54, RGS1, CTSH, SDHAF3, RPS6, ARL6IP1, MFAP4, PXK, CCDC51, COL5A2, MRPS33, ATP5F1E, CLOCK, RBM6, TESPA1, MT2A, ATP13A3, AEBP1, DENND6A, DCTD, RTN4, SCML1, COL12A1, HLA-DPA1, NUB1, TWSG1, CALU, RPS25, VIM, RASSF8, KDELR1, HNRNPM, DMD, RPS10, MAPRE1, MYL6, ATP5PD, RANBP1, ARHGEF3, MINDY1, NBPF9, ARPC3, BUD31, HSPA13, EIF1, ATP2A2, CAPZB, SLC4A5, MRPL14, MCFD2, CRYZ, ARPC5, ZBTB38, NDUFA12, BET1, LAPTM4A, MXRA7, PCNP, POLD4, RPS2, FAM8A1, ELF1, B2M, RPP21, SNU13, USP47, PPIB, CDC14C, RPS16, SENP7, INSL4, MTDH, UFM1, CNR2, ATP5MC3, ATMIN, ONECUT1, TSPYL1, IFITM3, SLC38A2, RARRES2, XPNPEP1, PWP1, CDK2AP1, PNMA2, DCTN2, GRAMD4, UNK, DDRGK1, EXOSC7, RPN2, PLOD2, PEX2, COX6C, TSPAN3, NPC2, STX6, VPS4A, CCN1, PPP6R3, COX10, PPA1, C1QTNF6, ASNS, CHEK2, TMEM131, SEC62, CDC26, ACTG1, SCAMP4, CAPG, GARRE1, PTDSS1, LXN, GOLGA4, CXXC1, EMC4, TSPAN5, H4C1, PAPPA, DAD1, AGBL5, GNE, GNAS, DCAF16, TMEM87B, POGLUT3, RPS12, ZFYVE21, COL8A1, TIPIN, RPL10A, KIN, RASGEF1A, FEM1C, TIMP3, COX4I1, IGFBP2, NMT2, BOD1, RGSL1, INPP1, GREB1, FAM184B, NDUFA6, RNASE6, ID3, PHF6, YARS2, DKK1, PLS3, SERINC1, SEMA3C, ACKR3, CCL2, PEBP1, CRIP2, ING2, NHP2, DCAF10, ALDH18A1, HNF1A, SUMF2, IDS, H6PD, ASCC1, TINF2, COL3A1, TRIP12, MKKS, RABGGTA, IFI44, RPL32, RHOC, PHPT1, BMI1, RNF7, SERPING1, TMEM123, HERPUD1, ATG16L2, STRIP2, UACA, SOX4, MIGA1, BOLA2, TSC22D3, ELOB, NDUFA1, HINT1, NUDT6, PGRMC1, CCDC90B, RPS3A, GLRX2, ZC3HAV1L, TREM1, JCAD, PTPN2, ACTR10, KANSL1, BEX3, GTF3C6, MYL12A, MRPS18A, JUN, IMPDH2, LPGAT1, AK1, H3-3B, EPS8, GNG7, SERPINE1, CORO1C, RPLP2, RTL8C, TFG, OXTR, SIGLEC10, GORASP2, SELENOW, SEC31A, FTL, PNN, CTSL, ENAH, RNF121, RUBCN, EIF3D, SKP1, NUPR1, TMEM181, RETREG3, RAB5A, CTSS, SF3B5, POLDIP2, YES1, ZBTB22, VKORC1L1, NOP10, S100A13, SAR1A, CDH2, PTBP3, PER2, SOX13, MAP7D3, FBLIM1, HP1BP3, PSMB5, TMEM106B, CNN3, CFAP36, CST6, MIEN1, BGN, POLH, HAUS3, LUM, SNRPD2, TINAGL1, GMPR2, ATP5F1B, RELA, SEC61B, CWF19L1, TASP1, TPP1, MSRB3, CD59, SCFD1, NANOG, RPL7, UBE2G2, HCCS, TAGLN, LARP7, NDUFA13, EIF2S1, METTL2B, ANOS1, RPL13A, SNRPG, PRPF18, LMF1, ERP29, MMS19, ACOT9, ARL6IP5, OAZ1, PTP4A1, CHRNB1, MSC, RHOBTB3, SCYL1, CUL4B, IGFBP7, SIX4, FAU, ITGA11, GAPDH, FGF14, PGAM1, ETFRF1, HSD17B10, TPM4, DYNLT1, CD320, RDX, ENTPD4, MGAT2, CFH, DPY30, RPS8, UBE3B, NPIPB3, PALLD, OCIAD2, THY1, PKM, NEMF, SYNJ2, H2BC12, RPL34, MIA3, ATP5MC1, SLC25A32, MRPS5, EIF3C, CRYAB, RPL35, VSIG1, KRT7, FDPS, TWF1, GCC2, NDUFC1, RPS13, RPS5, NXN, NUP58, CBS, RASEF, BOLA3, PGRMC2, OGFOD1, CKAP4, LITAF, PSMA6, ZMYND8, SLC25A53, PABPC1, ARMC8, CHCHD1, GNG5, BTF3, TMEM109, CADM3, SKAP2, ACOT11, CNTN3, PSMA5, TPM2, DNAH2, SART3, ABCA4, SOX2, CREB5, CHCHD4, ENO1, VPS29, ACLY, ODF2L, AP2M1, RPRD2, ILK, RALB, RPLP0, TFDP1, GNS, SELENOM, TMX1, INSIG1, CNOT8, RNF181, EGLN3, ASTN2, CCDC88A, CAMK1D, CEP20, APLP2, GNPTAB, PARK7, CC2D1B, TXNL1, PRDX4, SARM1, SEMA5A, AFDN, GCLM, SRSF2, TPMT, MAP4K3, RPL18A, CEP95, CTHRC1, MANEAL, TMEM43, PTK7, IL2RA, NDUFA3, COMMD6, RBM34, RXRA, RNF149, ANXA11, LDHA, PICALM, SERPINB6, OGA, CORO2A, ITGBL1, REEP5, TMCO1, HNRNPAB, CPNE3, ATCAY, CAPNS1, ROMO1, TXNDC5, F2R, NDUFB11, GOLM2, NDUFV2, PPP3CA, LOXL2, FN1, PSAP, ZMYM6, HM13, ITM2B, RPS11, HIF1A, CLEC7A, PARP8, RPL24, GAREM2, PTAFR, COMMD7, MTF2, F3, LRRFIP1, SPP1, TPM3, ZBED3, TGFB2, RPS18, TATDN2, TIMM8B, ESR1, UFD1, IPO9, WDR83OS, UBB, CENPI, ABRAXAS1, GALNT1, TIMP1, CCND2, EXD1, TOMM7, DIAPH2, ATP6V1D, CHST3, ARFIP2, HERPUD2, ATP5F1A, PDCD5, H2AZ1, ANKRA2, CDC42EP1, NEXN, SPCS2, RRP36, N4BP2L2, METTL21A, UQCR10, LIPG, CD81, LARP4B, ZC3H13, CRIM1, PSMD8, MRPS21, SON, NPEPPS, BUD23, SLC2A3, MAX, ESYT2, TOMM20, FKBP3, PNKD, CLIC4, RPS14, TPI1, TUBA1A, EEF1A1, RPL3, IFNGR1, NDUFB3, SS18, PXDN, SUSD6, ANGEL2, RPS20, DTX3L, KDELR2, EIF5, RNF41, MOB4, MRPL24, MYH9, SRP14, ICAM4, NFE2L2, CDHR4, MTMR12, TFPI2, SPI1
